Gene lists read by software from the paper's tables and supplementary files (Rummagene). Names were converted to human gene symbols, whatever the organism studied; row order is not kept.

Genes (727): ABI1, ABI2, ABL2, ABLIM1, ABLIM2, ABLIM3, ACD, ACIN1, ACLY, ACSL3, ACSS2, ADAM9, ADD1, ADD3, ADNP, AFAP1L2, AFDN, AFF4, AGFG1, AHCTF1, AHNAK, AJM1, AKAP1, AKAP13, AKT1S1, ALDH4A1, ALDOA, ALS2, ANAPC1, ANAPC2, ANKHD1, ANKRD11, ANKRD17, ANKZF1, ANLN, ANXA2, AP3D1, AP4M1, APBA3, ARAP1, ARHGAP12, ARHGAP23, ARHGAP32, ARHGEF11, ARHGEF16, ARID1A, ASH2L, ASXL2, ATF2, ATF7IP, ATF7IP2, ATG2B, ATG4D, ATG9A, ATM, ATP1A1, ATP7A, ATR, ATRIP, ATRX, ATXN2, ATXN2L, BAD, BAIAP2L1, BAZ2A, BCAR1, BCKDHA, BCL11A, BCL9L, BCR, BICD2, BIN1, BRAF, BRD3, BRD4, BRD7, BRD8, BRPF1, BUB3, BUD13, C1QBP, CAMKK1, CAMSAP3, CARMIL1, CAVIN1, CAVIN2, CBX1, CBX4, CBX6, CBX8, CCAR1, CCDC85C, CCDC97, CCNL1, CCNYL1, CD2AP, CD44, CDC23, CDC37, CDCA7L, CDCA8, CDK1, CDK11A, CDK12, CDK13, CDK18, CDK3, CDK5RAP2, CDK7, CDKL5, CDYL, CELSR1, CENPB, CENPC, CENPQ, CEP152, CEP164, CEP43, CEP76, CERT1, CGN, CHAF1A, CHD2, CHD4, CIT, CLASP2, CLASRP, CLK2, CLK3, CNOT12, CNOT2, COPB2, CPSF4, CPSF6, CRTC2, CTDSPL, CTNNB1, CTNND1, CUL3, CUX1, DAG1, DBN1, DCAF12, DDX1, DDX20, DDX3X, DDX42, DGCR8, DIDO1, DKC1, DLG1, DLG5, DMXL2, DNAH9, DNAJC3, DNMT1, DNTTIP2, DOCK11, DOCK6, DPYSL3, DSG2, DSN1, DSP, DTX3L, DYNC1LI1, EDC4, EEA1, EEF1D, EFTUD2, EGFR, EI24, EIF2A, EIF2AK4, EIF2S1, EIF3B, EIF4A3, EIF4B, EIF4G2, EIF4G3, EIF6, ELAVL1, EMSY, ENO1, EP400, EPB41, EPB41L1, EPB41L2, EPHA1, EPHA2, EPN1, EPN2, EPRS1, EPS15L1, ERCC6, ESF1, EXOC1, FAT1, FBXW5, FCHO1, FGFR3, FGFR4, FLNA, FLNB, FLNC, FNBP1L, FNIP1, FOSL2, FOXK1, FXR2, G3BP2, GATAD2A, GATAD2B, GBF1, GIGYF2, GIT1, GLYR1, GSTM3, GTF2I, GTF3C2, GTF3C3, GUCY1A1, GYS1, HARS2, HAT1, HCFC1, HDAC1, HDAC2, HDAC4, HDAC7, HECTD1, HEXIM2, HIPK3, HIVEP1, HMGXB4, HNF1A, HNRNPA1, HNRNPA2B1, HNRNPC, HNRNPD, HNRNPK, HNRNPU, HNRNPUL1, HSF1, HSP90AB1, HSPA12A, HSPB1, IARS1, IGF2BP2, IL6ST, ILF2, ILF3, IMPDH2, INCENP, INF2, INO80, INPP5D, INTS3, INTS5, IRF2BP1, IRF2BP2, IRS2, ITGB4, ITPR1, ITPR3, ITPRID2, JUP, KANSL1, KAT6A, KDM1B, KDM2B, KDM5A, KDM6A, KHSRP, KIAA0319L, KIDINS220, KIF23, KIF4A, KIF5B, KLC1, KLC2, KLC3, KLC4, KLHL22, KMT2A, KMT2C, KRI1, KRT18, L3MBTL2, LAMTOR1, LATS2, LIG3, LIMA1, LIN54, LLGL2, LMNA, LMNB1, LMNB2, LMO7, LMTK2, LPIN2, LRRC47, LRRFIP1, LRWD1, LSM12, MACROH2A1, MAGED2, MAP1A, MAP2, MAP2K2, MAP3K11, MAP3K2, MAP3K20, MAP3K5, MAP4, MAP4K2, MAPK8IP3, MARCKSL1, MARK2, MAT2B, MATR3, MBD1, MCM3AP, MCM6, MCRS1, MECP2, MED1, MED12, MED13L, MED18, MED19, MED24, MEPCE, METTL1, MFAP1, MIB2, MIDEAS, MINK1, MISP, MKI67, MLF1, MLLT3, MOV10, MPHOSPH10, MSL1, MSX2, MTA2, MTCL1, MTHFD1, MTMR3, MTMR6, MTOR, MYBBP1A, MYH10, MYO18A, MYO6, MYO9B, MYOF, NAB2, NBN, NCK1, NCOA1, NCOA3, NCOR1, NCOR2, NDRG1, NDUFV3, NECTIN1, NECTIN2, NEDD1, NEK9, NELFA, NELFB, NFATC2, NFATC3, NFIA, NFRKB, NGFR, NHERF1, NIPBL, NLK, NME1, NOB1, NOLC1, NOP2, NOP56, NOS1AP, NPHP4, NPM1, NSFL1C, NSL1, NSUN2, NUCKS1, NUCLEOLIN, NUFIP2, NUMA1, NUP153, NUP188, NUP205, NUP214, NUP98, NXF1, ODAD1, OFD1, OPTN, ORC2, OSBP, OSBPL10, OSBPL11, OSBPL8, OSBPL9, OTUD4, PA2G4, PACSIN3, PAGR1, PAK4, PARG, PARN, PARVA, PATJ, PCBP1, PCF11, PCM1, PCYT1A, PDCD4, PDHA1, PDS5B, PEAK1, PELP1, PFKFB2, PFKFB3, PGK1, PHC3, PHF1, PHF12, PHKA2, PI4K2A, PIK3C2A, PIKFYVE, PKLR, PKM, PKN1, PKN2, PKP2, PKP3, PKP4, PLD1, PLEC, PLEKHA7, PLEKHG5, PLEKHM3, PML, PNN, PNPLA6, POGZ, POLA1, POLR1F, POLR2A, PPHLN1, PPL, PPP1R2, PPP4R2, PPP4R3A, PRDM2, PRKAA1, PRKAB1, PRKACA, PRKAR2B, PRKCA, PRKCE, PRKD2, PRKD3, PRP4K, PRPF40B, PSMA5, PSMC1, PSMD1, PSMD11, PSPC1, PTPN14, PTPRU, PTTG2, PUM1, PYGO2, RAB1B, RAB3GAP1, RABEP1, RABGEF1, RACGAP1, RAD18, RAD9A, RALY, RANBP2, RASGRF2, RAVER1, RB1, RB1CC1, RBBP6, RBL2, RBM10, RBM14, RBM15, RBM15B, RBM17, RBM25, RBM39, RBM7, RCC1, REST, RFC1, RGPD5, RICTOR, RIF1, RIN1, RNF2, RNF31, RNPC3, RPAP2, RPL12, RPL15, RPL27A, RPL3, RPP38, RPRD1A, RPRD1B, RPS10, RPS6KA4, RPS6KB2, RRAGC, RREB1, RRP1B, RRP36, RRP8, RSF1, RTF1, RTN4, RUNX2, SAFB, SAMHD1, SAP130, SAP30, SAP30BP, SAP30L, SCAF11, SCML2, SCYL1, SEC16A, SEC24B, SEC61B, SENP1, SENP3, SERBP1, SET, SETD1A, SETDB1, SF1, SF3B1, SFPQ, SGTA, SH3GL1, SHMT2, SIN3B, SIPA1, SIRT1, SKA3, SKI, SKP2, SLC12A7, SLC26A6, SLC2A1, SLC4A2, SLC4A7, SLC9A1, SLMAP, SLTM, SLX4, SLX4IP, SMAD2, SMAD3, SMARCA2, SMARCA5, SMARCC2, SMC1A, SMCR8, SND1, SNRNP70, SNTB1, SNTB2, SNU13, SNW1, SNX15, SON, SORBS3, SP100, SP3, SPAG9, SPECC1, SPEN, SPTAN1, SPTBN1, SRC, SRCAP, SRF, SRFBP1, SRP72, SRRM1, SRRM2, SRRT, SRSF10, SRSF2, SRSF6, SRSF7, SRSF9, SSH1, STAG2, STAT1, STIM1, STMN1, STOML2, STRIP1, STRIP2, STRN3, STUB1, SUDS3, SUN2, SUPT16H, SUPT20H, SUPT7L, SUV39H1, SVIL, SYMPK, SYNPO, SYNRG, TAF3, TAF7, TCEA1, TCEA3, TCOF1, TEP1, TERF2IP, TFAP4, TFE3, TFIP11, TGIF1, THOC1, THRAP3, TIAL1, TIMELESS, TJP1, TJP2, TJP3, TK1, TLE4, TMEM209, TMPO, TMX1, TMX2, TOM1L1, TOMM22, TOMM70, TOP2A, TOP2B, TOR1AIP1, TOX4, TP53BP1, TPR, TRA2B, TRAF2, TRIM24, TRIM28, TRIM33, TRIP10, TRIP12, TRMT1, TRPM7, TSC2, TTF1, UBE4B, UBL7, UBR1, UBR4, UBR5, UFD1, UGDH, UIMC1, UQCRFS1, USP10, USP14, USP28, USP5, USP6NL, VIRMA, WAPL, WDR4, WDR48, WDR75, WDR77, WIPI2, WIZ, WNK1, WRAP53, WRN, WRNIP1, WWC1, XPC, XRCC1, XRCC4, YAP1, YEATS2, YJU2, YWHAE, YWHAZ, YY1, ZC3H13, ZC3H14, ZC3H4, ZCCHC8, ZDHHC23, ZMYM2, ZMYND8, ZNF280C, ZNF281, ZNF446, ZNF592, ZNF687, ZSCAN21, ZYX, ZZZ3
Column: oncotarget-07-53471-s005.xlsx-node_information-Node_name
Caption: identified from HCT-8 and HCT-116 cells, and 1175 sites in 747 proteins were quantified (**Supplementary Table S4**)

Genes (573): ABI1, ABL2, ABLIM1, ABLIM2, ABLIM3, ACD, ACLY, ACSL3, ACSS2, ADAM9, ADD3, AFDN, AGFG1, AHCTF1, AHNAK, AJM1, AKAP1, AKAP13, AKT1S1, ALDH4A1, ALDOA, ANAPC1, ANAPC2, ANKHD1, ANKRD11, ANKRD17, ANLN, AP4M1, APBA3, ARAP1, ARHGAP12, ARHGAP23, ARHGAP32, ARHGEF11, ARHGEF16, ARID1A, ASH2L, ASXL2, ATF2, ATF7IP2, ATG2B, ATG4D, ATG9A, ATM, ATP7A, ATR, ATRIP, ATRX, ATXN2, ATXN2L, BAD, BAZ2A, BCAR1, BCKDHA, BCL9L, BCR, BICD2, BRAF, BRD3, BRD4, BRD7, BRPF1, BUB3, CAMSAP3, CAVIN1, CBX4, CBX6, CBX8, CCAR1, CCDC85C, CCNL1, CD2AP, CD44, CDC23, CDC37, CDCA7L, CDCA8, CDK1, CDK11A, CDK12, CDK18, CDK3, CDK5RAP2, CDK7, CDKL5, CDYL, CENPB, CENPC, CENPQ, CEP152, CEP164, CEP43, CERT1, CGN, CHAF1A, CHD2, CHD4, CIT, CLASP2, CLK2, CLK3, CNOT12, CNOT2, COPB2, CPSF4, CPSF6, CRTC2, CTDSPL, CTNNB1, CTNND1, CUL3, CUX1, DAG1, DCAF12, DDX20, DDX3X, DDX42, DGCR8, DIDO1, DKC1, DLG1, DLG5, DMXL2, DNAJC3, DNMT1, DNTTIP2, DOCK6, DSG2, DSN1, DSP, EEA1, EEF1D, EFTUD2, EGFR, EI24, EIF2A, EIF2AK4, EIF2S1, EIF3B, EIF4A3, EIF4B, EIF4G2, EIF4G3, EIF6, ELAVL1, EMSY, EP400, EPB41, EPB41L1, EPB41L2, EPHA2, EPN1, EPN2, EPRS1, EPS15L1, ERCC6, EXOC1, FAT1, FBXW5, FGFR3, FGFR4, FLNA, FLNB, FLNC, FNIP1, FOXK1, G3BP2, GATAD2A, GBF1, GIGYF2, GIT1, GLYR1, GTF2I, GTF3C2, GTF3C3, GUCY1A1, GYS1, HAT1, HCFC1, HDAC1, HDAC2, HDAC4, HECTD1, HIPK3, HIVEP1, HNF1A, HNRNPA1, HNRNPA2B1, HNRNPC, HNRNPD, HNRNPK, HNRNPU, HNRNPUL1, HSF1, HSP90AB1, HSPA12A, HSPB1, IARS1, IGF2BP2, ILF2, ILF3, IMPDH2, INCENP, INF2, INO80, INPP5D, INTS5, IRS2, ITPR1, ITPR3, ITPRID2, JUP, KAT6A, KDM2B, KDM5A, KDM6A, KHSRP, KIF4A, KIF5B, KLC1, KLC2, KLC3, KLC4, KLHL22, KMT2A, KRI1, KRT18, LATS2, LIG3, LIMA1, LIN54, LLGL2, LMNA, LMNB1, LMNB2, LMO7, LRRC47, LRRFIP1, LRWD1, MACROH2A1, MAP2, MAP2K2, MAP3K11, MAP3K2, MAP3K20, MAP3K5, MAP4K2, MARCKSL1, MARK2, MATR3, MBD1, MCM3AP, MCM6, MCRS1, MECP2, MED1, MED12, MED13L, MED18, MED19, MED24, MEPCE, METTL1, MFAP1, MIB2, MINK1, MLF1, MLLT3, MOV10, MPHOSPH10, MSL1, MSX2, MTA2, MTHFD1, MTMR3, MTMR6, MTOR, MYBBP1A, MYH10, MYO18A, MYO6, MYO9B, MYOF, NBN, NCK1, NCOA1, NCOA3, NCOR1, NCOR2, NDRG1, NDUFV3, NECTIN1, NEDD1, NELFA, NELFB, NFATC2, NFATC3, NFIA, NFRKB, NIPBL, NLK, NOB1, NOLC1, NOP2, NOP56, NOS1AP, NPHP4, NPM1, NSFL1C, NSL1, NUCLEOLIN, NUMA1, NUP153, NUP188, NUP205, NUP214, NUP98, NXF1, ODAD1, OFD1, OPTN, OSBP, OSBPL10, OSBPL9, OTUD4, PA2G4, PACSIN3, PAGR1, PAK4, PARG, PARN, PARVA, PATJ, PCBP1, PCF11, PCM1, PCYT1A, PDCD4, PDHA1, PDS5B, PELP1, PFKFB2, PFKFB3, PGK1, PHC3, PHF1, PHF12, PHKA2, PI4K2A, PIKFYVE, PKLR, PKM, PKN1, PKN2, PKP3, PKP4, PLD1, PLEC, PLEKHA7, PLEKHG5, PLEKHM3, PML, PNPLA6, POLA1, POLR1F, POLR2A, PPHLN1, PPP1R2, PPP4R2, PRKAA1, PRKAB1, PRKACA, PRKAR2B, PRKCA, PRKCE, PRKD2, PRP4K, PRPF40B, PSMA5, PSMC1, PSMD1, PSMD11, PSPC1, PTPN14, PTTG2, PUM1, PYGO2, RAB1B, RABEP1, RABGEF1, RACGAP1, RAD9A, RANBP2, RB1, RBBP6, RBM10, RBM14, RBM15, RBM17, RBM25, RBM39, RBM7, RCC1, REST, RFC1, RICTOR, RIN1, RNF2, RNF31, RNPC3, RPAP2, RPL12, RPL15, RPL27A, RPL3, RPP38, RPRD1A, RPRD1B, RPS10, RPS6KA4, RPS6KB2, RRAGC, RREB1, RRP1B, RRP36, RRP8, RSF1, RTF1, RTN4, RUNX2, SAFB, SAP130, SAP30, SAP30BP, SAP30L, SCAF11, SEC16A, SEC61B, SENP1, SENP3, SERBP1, SET, SETD1A, SETDB1, SF1, SF3B1, SFPQ, SH3GL1, SIN3B, SIPA1, SIRT1, SKA3, SKI, SKP2, SLC2A1, SLC4A2, SLC4A7, SLMAP, SLTM, SLX4IP, SMAD2, SMAD3, SMARCA2, SMARCA5, SMARCC2, SMC1A, SMCR8, SND1, SNRNP70, SNTB1, SNTB2, SNW1, SNX15, SON, SP100, SP3, SPAG9, SPEN, SPTAN1, SPTBN1, SRC, SRCAP, SRF, SRFBP1, SRP72, SRRM1, SRRM2, SRSF10, SRSF2, SRSF6, SRSF7, SRSF9, SSH1, STAT1, STIM1, STMN1, STOML2, STRIP1, STRN3, SUDS3, SUN2, SUPT7L, SUV39H1, SVIL, SYNPO, SYNRG, TAF3, TAF7, TCEA1, TCEA3, TCOF1, TERF2IP, TFE3, TFIP11, TGIF1, THOC1, THRAP3, TIAL1, TIMELESS, TJP1, TJP2, TK1, TLE4, TMEM209, TMPO, TMX1, TOM1L1, TOMM70, TOP2A, TOP2B, TOR1AIP1, TP53BP1, TPR, TRA2B, TRIM24, TRIM28, TRIM33, TRIP10, TRMT1, TRPM7, TSC2, TTF1, UBE4B, UBL7, UBR4, UBR5, UGDH, UIMC1, UQCRFS1, USP14, USP6NL, WAPL, WDR4, WDR75, WIPI2, WNK1, WRAP53, WRN, WRNIP1, WWC1, XPC, XRCC4, YAP1, YJU2, YWHAE, YWHAZ, YY1, ZC3H4, ZDHHC23, ZMYM2, ZMYND8, ZNF446, ZZZ3
Column: oncotarget-07-53471-s005.xlsx-network_information-node1
Caption: identified from HCT-8 and HCT-116 cells, and 1175 sites in 747 proteins were quantified (**Supplementary Table S4**)

Genes (555): ABI1, ABI2, ABLIM1, ABLIM3, ACD, ACIN1, ACLY, ACSS2, ADD1, ADD3, ADNP, AFAP1L2, AFDN, AFF4, AHCTF1, AHNAK, AKAP1, AKAP13, AKT1S1, ALDH4A1, ALDOA, ALS2, ANAPC1, ANAPC2, ANKRD11, ANKZF1, ANLN, ANXA2, AP3D1, APBA3, ARHGAP12, ARHGAP32, ARHGEF11, ARHGEF16, ARID1A, ASH2L, ATF2, ATF7IP, ATG2B, ATG4D, ATM, ATP1A1, ATR, ATRIP, ATRX, BAD, BAIAP2L1, BAZ2A, BCAR1, BCKDHA, BCL11A, BCL9L, BCR, BIN1, BRAF, BRD3, BRD4, BRD8, BRPF1, BUB3, BUD13, C1QBP, CAMKK1, CARMIL1, CAVIN2, CBX1, CBX4, CBX6, CBX8, CCAR1, CCDC97, CCNL1, CCNYL1, CD2AP, CDC23, CDC37, CDCA8, CDK1, CDK13, CDK5RAP2, CDK7, CDKL5, CDYL, CELSR1, CENPB, CENPC, CENPQ, CEP152, CEP164, CEP43, CEP76, CERT1, CGN, CHAF1A, CHD2, CHD4, CLASP2, CLASRP, CLK2, CNOT2, COPB2, CPSF4, CTDSPL, CTNNB1, CTNND1, CUL3, CUX1, DAG1, DBN1, DDX1, DDX20, DDX3X, DGCR8, DIDO1, DKC1, DLG1, DLG5, DNAH9, DNMT1, DOCK11, DPYSL3, DSG2, DSN1, DSP, DTX3L, DYNC1LI1, EDC4, EEA1, EFTUD2, EGFR, EIF2AK4, EIF2S1, EIF3B, EIF4A3, EIF4B, EIF4G2, EIF6, ELAVL1, ENO1, EP400, EPB41, EPB41L1, EPB41L2, EPHA1, EPHA2, EPN2, EPRS1, EPS15L1, ERCC6, ESF1, FBXW5, FCHO1, FGFR3, FGFR4, FLNC, FNBP1L, FOSL2, FOXK1, FXR2, G3BP2, GATAD2A, GATAD2B, GSTM3, GTF2I, GTF3C3, GUCY1A1, GYS1, HARS2, HAT1, HCFC1, HDAC1, HDAC2, HDAC4, HDAC7, HEXIM2, HIPK3, HIVEP1, HMGXB4, HNF1A, HNRNPA1, HNRNPA2B1, HNRNPC, HNRNPD, HNRNPK, HNRNPU, HNRNPUL1, HSP90AB1, HSPA12A, HSPB1, IL6ST, ILF2, IMPDH2, INCENP, INO80, INPP5D, INTS3, INTS5, IRF2BP1, IRF2BP2, ITGB4, ITPR1, ITPR3, JUP, KANSL1, KAT6A, KDM1B, KDM2B, KDM5A, KDM6A, KHSRP, KIAA0319L, KIDINS220, KIF23, KIF4A, KIF5B, KLC2, KLC4, KLHL22, KMT2C, KRI1, L3MBTL2, LAMTOR1, LATS2, LIMA1, LIN54, LMNA, LMNB1, LMTK2, LPIN2, LRWD1, LSM12, MACROH2A1, MAGED2, MAP1A, MAP2, MAP2K2, MAP3K11, MAP3K2, MAP4, MAPK8IP3, MARK2, MAT2B, MATR3, MCM3AP, MCM6, MCRS1, MED1, MED12, MED13L, MED18, MED19, MED24, METTL1, MFAP1, MIDEAS, MINK1, MISP, MKI67, MLLT3, MOV10, MPHOSPH10, MSX2, MTA2, MTCL1, MTOR, MYBBP1A, MYH10, MYO6, NAB2, NBN, NCK1, NCOA1, NCOA3, NCOR1, NCOR2, NECTIN1, NECTIN2, NEK9, NELFA, NELFB, NFATC3, NGFR, NHERF1, NIPBL, NME1, NOB1, NOLC1, NOP56, NPHP4, NPM1, NSL1, NSUN2, NUCKS1, NUCLEOLIN, NUFIP2, NUMA1, NUP153, NUP188, NUP205, NUP214, NUP98, NXF1, ODAD1, OFD1, OPTN, ORC2, OSBP, OSBPL10, OSBPL11, OSBPL8, PA2G4, PACSIN3, PAGR1, PARN, PATJ, PCBP1, PCF11, PCM1, PDCD4, PDS5B, PEAK1, PELP1, PGK1, PHC3, PHF12, PI4K2A, PIK3C2A, PIKFYVE, PKLR, PKM, PKN1, PKP2, PKP3, PKP4, PLD1, PLEC, PLEKHA7, PLEKHG5, PML, PNN, POGZ, POLA1, POLR1F, POLR2A, PPL, PPP4R3A, PRDM2, PRKAA1, PRKAB1, PRKACA, PRKAR2B, PRKCA, PRKCE, PRKD2, PRKD3, PRP4K, PRPF40B, PSMA5, PSMC1, PSMD1, PSMD11, PSPC1, PTPN14, PTPRU, PYGO2, RAB1B, RAB3GAP1, RABEP1, RABGEF1, RACGAP1, RAD18, RAD9A, RALY, RANBP2, RASGRF2, RAVER1, RB1, RB1CC1, RBBP6, RBL2, RBM14, RBM15B, RBM17, RBM25, RBM39, RCC1, REST, RGPD5, RICTOR, RIF1, RIN1, RNF2, RPAP2, RPL12, RPL15, RPL27A, RPL3, RPP38, RPS10, RPS6KA4, RPS6KB2, RREB1, RRP1B, RRP36, RRP8, RSF1, RTF1, RTN4, RUNX2, SAFB, SAMHD1, SAP130, SAP30, SAP30L, SCAF11, SCML2, SCYL1, SEC24B, SEC61B, SENP3, SET, SETD1A, SETDB1, SF1, SF3B1, SFPQ, SGTA, SH3GL1, SHMT2, SIN3B, SIRT1, SKA3, SKI, SKP2, SLC12A7, SLC26A6, SLC9A1, SLMAP, SLX4, SMAD2, SMAD3, SMARCA2, SMARCA5, SMARCC2, SMC1A, SNTB2, SNU13, SNW1, SORBS3, SP100, SP3, SPAG9, SPECC1, SPEN, SPTAN1, SPTBN1, SRC, SRCAP, SRF, SRP72, SRRM1, SRRM2, SRRT, SRSF10, SRSF2, SRSF6, SRSF7, SRSF9, SSH1, STAG2, STAT1, STIM1, STRIP2, STRN3, STUB1, SUDS3, SUPT16H, SUPT20H, SUPT7L, SUV39H1, SVIL, SYMPK, SYNRG, TAF3, TAF7, TCEA1, TEP1, TERF2IP, TFAP4, TFE3, TFIP11, TGIF1, THOC1, THRAP3, TJP1, TJP3, TK1, TLE4, TMPO, TMX2, TOMM22, TOMM70, TOP2A, TOP2B, TOX4, TP53BP1, TPR, TRA2B, TRAF2, TRIM24, TRIM28, TRIP10, TRIP12, TRMT1, TSC2, TTF1, UBE4B, UBR1, UBR4, UFD1, UIMC1, UQCRFS1, USP10, USP14, USP28, USP5, USP6NL, VIRMA, WAPL, WDR48, WDR75, WDR77, WIPI2, WIZ, WRN, WRNIP1, XPC, XRCC1, YAP1, YEATS2, YJU2, YWHAE, YWHAZ, YY1, ZC3H13, ZC3H14, ZC3H4, ZCCHC8, ZMYM2, ZNF280C, ZNF281, ZNF592, ZNF687, ZSCAN21, ZYX
Column: oncotarget-07-53471-s005.xlsx-network_information-node2
Caption: identified from HCT-8 and HCT-116 cells, and 1175 sites in 747 proteins were quantified (**Supplementary Table S4**)

Genes (751): ABCD3, ABHD10, ACAD9, ACADVL, ACIN1, ACO2, ACOT7, ACOT9, ACOX1, ACSF3, ACSL3, ACTA1, ACTN4, ACTR3, ACTR6, ADAR, AFDN, AFG3L2, AHCY, AHNAK, AHNAK2, AIFM1, AK3, AKAP8, AKAP8L, AKR1A1, ALDH3A2, ALDH5A1, ALDH6A1, ALDH7A1, ALDH9A1, ALDOA, ALG5, ALYREF, ANXA1, ANXA2, ANXA5, ANXA6, AP2B1, AP2M1, AP2S1, AP3D1, AP3M1, APMAP, ARID5B, ARPC2, ARPC4, ARPP19, ATAD3A, ATP1A1, ATP5F1A, ATP5F1B, ATP5F1C, ATP5IF1, ATP5ME, ATP5MF, ATP5PB, ATP5PD, ATP5PF, ATP5PO, ATRX, ATXN2L, BAG2, BAHCC1, BANF1, BAZ1A, BAZ1B, BAZ2A, BCAT2, BCKDHB, BCKDK, BCLAF1, BLVRA, BMI1, BPTF, BRD1, BRD8, BRIX1, BRMS1L, BRPF3, CALM1, CALR, CALU, CAMK2D, CANX, CAPNS1, CAPZA1, CAPZA2, CARHSP1, CASP8AP2, CAST, CASZ1, CBX3, CCAR2, CCDC12, CCDC86, CCNT1, CCNT2, CCT2, CCT3, CCT6A, CCT8, CD59, CDC5L, CDK11A, CEBPZ, CENPV, CEP68, CFDP1, CFL1, CGAS, CHAMP1, CHCHD3, CHD2, CHD4, CHERP, CHMP1B, CHMP5, CHRAC1, CHTOP, CIAPIN1, CKB, CLTA, CLTB, CLTC, CLYBL, CMBL, CMTR1, CNN3, CNP, COPA, COPZ1, COX6C, CPNE1, CPSF7, CPT2, CRABP2, CREBBP, CRIP1, CRYZ, CS, CSRP1, CSTF2, CTNNA1, CTSZ, CTTN, CUTA, CYB5R3, D2HGDH, DAP3, DAXX, DBI, DCPS, DCXR, DDRGK1, DDX1, DDX17, DDX24, DDX39A, DDX39B, DDX47, DDX5, DHX30, DHX33, DLD, DNAJB11, DOCK7, DPP3, DRAP1, DSG2, DSP, DSTN, DUT, DYNC1H1, EBNA1BP2, ECHS1, ECI1, ECI2, EEF1B2, EEF1G, EEF2, EFTUD2, EGLN1, EHHADH, EIF3A, EIF3I, EIF3L, EIF4B, EIF5A, ELOA, EMG1, ENAH, ENO1, EP300, EPCAM, EPHX1, EPRS1, ERO1B, ERP29, ERP44, ETFA, ETFB, EXOC4, EXOSC10, EXOSC9, EZR, FAF2, FASN, FBXO11, FDPS, FH, FHL3, FIP1L1, FLNA, FLNB, FOXK2, FOXO6, FRA10AC1, FUBP1, GAPDH, GARNL3, GART, GBA1, GDA, GDAP1, GFM2, GGCX, GLB1, GLUD1, GNA11, GNAI1, GOT2, GPATCH8, GPI, GRPEL1, GSR, GSTK1, GTF2I, GTPBP4, H1-0, H1-10, H1-2, H1-5, H2AC14, H2AC6, H2BC11, H2BC12L, H2BC13, H2BC14, H2BC15, H2BC18, H2BC3, H2BC5, H3C1, H4C1, HACD3, HADH, HADHA, HBB, HCFC1, HDAC1, HDAC2, HDGFL2, HDHD3, HDLBP, HEXB, HINT1, HIVEP1, HK1, HMGA1, HMGB1, HMGB2, HMGCL, HMGN5, HMOX2, HNRNPA1, HNRNPA2B1, HNRNPA3, HNRNPAB, HNRNPC, HNRNPD, HNRNPDL, HNRNPF, HNRNPH1, HNRNPH2, HNRNPH3, HNRNPL, HNRNPLL, HNRNPM, HNRNPR, HNRNPU, HNRNPUL1, HP1BP3, HPF1, HSD17B11, HSD17B12, HSD17B4, HSP90AA1, HSP90AB1, HSP90B1, HSPA1A, HSPA5, HSPA8, HSPA9, HSPD1, HSPE1, HTATIP2, HTATSF1, HYOU1, IARS2, IDH1, IDH2, IDH3A, IDH3B, IGF2R, IK, ILF3, IMPDH2, ING5, INTS4, IPO7, IQGAP1, IRF2BP1, ISOC2, ITGB1, ITGB4, ITPR3, JADE2, JADE3, JPT1, KANSL1L, KARS1, KAT6A, KAT6B, KDM1B, KIAA0232, KIAA1217, KMT2A, KMT2C, KPNB1, KRR1, KRT18, KTN1, LAP3, LARS2, LASP1, LBR, LDHA, LDHB, LGALS1, LIMA1, LIMS1, LMAN1, LMNA, LMNB1, LMO7, LONP1, LRPAP1, LRPPRC, LSM12, LTA4H, MACROH2A1, MAGOH, MANF, MAP3K20, MAP4, MAT2A, MATR3, MBD1, MCF2, MCM2, MDH2, ME2, MEAF6, MECP2, MECR, MED16, MED17, MED6, MED9, MFAP1, MKI67, MRE11, MRPS22, MRPS7, MRPS9, MRRF, MRTO4, MSI2, MTA2, MTHFS, MTPAP, MTPN, MVP, MYH10, MYH9, MYO1C, MYO1D, MYO6, N4BP2L2, NAA30, NAA50, NACA, NANS, NAP1L1, NAP1L2, NAP1L4, NARS2, NCOA7, NDUFA10, NDUFA8, NDUFC2, NDUFS5, NELFB, NHP2, NIPBL, NIPSNAP1, NIPSNAP3A, NKAP, NLN, NME1, NME2, NOL8, NOLC1, NOP58, NPM1, NQO1, NSMCE2, NSRP1, NUCB1, NUCB2, NUCLEOLIN, NUDT21, NUMA1, NUP153, NUP188, OAT, OGDH, OLA1, OPA1, ORC1, P4HB, PABPC1, PABPN1, PAK1IP1, PARK7, PARVA, PCK2, PCYOX1, PDCD5, PDHA1, PDHB, PDIA3, PDIA4, PDIA6, PDLIM1, PDPK1, PDS5A, PEX2, PFDN5, PFN2, PGAM1, PGK1, PGM2, PGM3, PHF14, PHF3, PHF5A, PHRF1, PKM, PLEC, PLEKHA6, PLIN3, PNPT1, PODXL, POLD3, POLR2A, POLRMT, POM121C, PON2, POR, PPA2, PPHLN1, PPIA, PPIB, PPIF, PPIG, PPIL2, PPIL4, PPL, PPP1CA, PPP1CB, PPP4R3A, PRDX1, PRDX3, PRKCSH, PRKDC, PRP4K, PRPF19, PRPF8, PSIP1, PSMA3, PSMA4, PSMA5, PSMA6, PSMB3, PSMC2, PSMC5, PSMC6, PSMD3, PSMD7, PSME3, PTBP1, PTCD3, PTGES3, PTMA, PTMS, PUM1, PUM3, PWP2, RAB18, RAB2A, RAB35, RAB5C, RAD21, RAD50, RAE1, RAI1, RALGAPB, RAN, RANBP1, RANBP2, RB1, RBM12, RBM14, RBM17, RBM26, RBM5, RBMX, RCC2, RCN1, REXO2, RFC1, RING1, RNASET2, RNF114, RPA1, RPL10, RPL10A, RPL11, RPL12, RPL13A, RPL14, RPL18, RPL18A, RPL19, RPL22L1, RPL23, RPL26, RPL27, RPL27A, RPL29, RPL3, RPL30, RPL32, RPL35, RPL37A, RPL38, RPL4, RPL5, RPL6, RPL7, RPL9, RPN2, RPRD2, RPS10, RPS11, RPS12, RPS17, RPS18, RPS19, RPS20, RPS21, RPS24, RPS25, RPS28, RPS3A, RPS4X, RPS7, RPS9, RPSA, RSL1D1, RTRAF, S100A10, S100A4, SACM1L, SAFB, SAMHD1, SARNP, SAT1, SAT2, SCP2, SDF4, SDHA, SEC22B, SERBP1, SERPINB1, SERPINH1, SET, SF1, SF3A1, SFPQ, SFSWAP, SFXN1, SH3PXD2B, SHMT1, SHMT2, SKIL, SKP1, SLC1A5, SLC25A1, SLC25A24, SLC25A3, SLC25A4, SLC25A5, SLC25A6, SLC2A1, SLTM, SLU7, SMARCA4, SMARCA5, SMARCD1, SMC3, SMC5, SMCHD1, SNRNP200, SNRNP70, SNRPA, SNRPA1, SNRPC, SNRPF, SNX5, SOD2, SON, SOX9, SPCS2, SPG7, SPTBN1, SRP14, SRP9, SRPRA, SRRM1, SRRM2, SRSF1, SRSF2, SRSF4, SRSF6, SRSF7, SSB, SSRP1, STIP1, SUDS3, SUGP2, SUPT16H, SYF2, SYNCRIP, SYNRG, TAF1B, TALDO1, TATDN1, TBCA, TCF20, TCF7L2, TCOF1, TCP1, TECR, TEX10, TFG, THOC2, THRAP3, TKT, TMED10, TMED2, TMEM43, TMEM68, TMF1, TMPO, TNPO1, TOP1, TOP1MT, TOP2A, TPD52L2, TPI1, TPR, TPT1, TRAP1, TRIM28, TRMT10C, TRMT5, TST, TUBB, TUBB4B, TUFM, TXLNA, TXN, TXNDC17, TXNDC5, U2AF1, U2AF2, U2SURP, UBA52, UBE2I, UBE2N, UBE3A, UBN2, UGDH, UGGT1, UIMC1, UTP23, VAPA, VAPB, VCP, VDAC1, VDAC2, VDAC3, VRK1, WBP11, WDR33, WDR75, WDR82, XPC, XPO1, XRCC1, XRCC5, XRCC6, XRN2, YARS1, YBX1, YLPM1, YWHAE, YWHAG, YWHAQ, ZC3H13, ZC3H14, ZFC3H1, ZMAT2, ZMYM3, ZMYM4, ZNF280C, ZNF638, ZRANB2
Column: oncotarget-07-53471-s004.xlsx-quantification-Gene_names
Caption: site exhibiting both increased and decreased modifications (Figure 6F). All data are listed in **Supplementary Table S3**

Paper: PMC5288200 (part 1 of 4)
